Gene lists read by software from the paper's tables and supplementary files (Rummagene). Names were converted to human gene symbols, whatever the organism studied; row order is not kept.

Genes (27): BCL10, BTK, CD79A, CD79B, CSK, CYLD, EP300, ERBB4, ITK, KMT2D, MDM2, MET, MYC, NFKB2, NFKBIA, NSD2, PIM1, PLCG2, STAT3, SYK, TNFAIP3, TRAF2, TRAF3, TRAF4, TRAF5, TXK, VRK2
Column: main.nxml--Gene
Caption: vs 14.5% in GCB/unclassified DLBCL, and 44% in MCD vs 28.4% in non-MCD (supplemental **Table 3**)  Gene mutations more frequent (OR >1) or less frequent (OR <1) in patients with DE lymphoma vs non-DE lymphoma∗WTMYD88L265PCD79AMYCERBB4SYKPIM1METTRAF3TRAF4WHSC1CD79BKMT2DTNFAIP3EP300NOTCH1_NMYD88_nonL265PSTAT3CARD11_nonCCPLCG2TRAF2TXKITKTRAF5BTKVRK2CSKNFKB2CYLDMDM2NFKBIABCL10

Paper: PMC10188634
